Paper: PMC10107240 (part 2 of 8)
Gene lists read by software from the paper's tables and supplementary files (Rummagene). Names were converted to human gene symbols, whatever the organism studied; row order is not kept.

Column: JMV-95-0-s001.xlsx-Table_S2-Unnamed_4
Caption: from patients with COVID‐19, published between December 2019 and January 2021 (Supporting Information: Table **Si**)  Supporting information  Click here for additional data file
Genes (2155): A1CF, A2ML1, AADACL3, ABCA12, ABCA13, ABCA4, ABCA8, ABCB11, ABCB9, ABCC12, ABCC3, ABCC8, ABCC9, ABCG4, ABCG5, ABCG8, ABI3BP, ABLIM3, ABO, ACCSL, ACER2, ACOT7, ACOX2, ACOXL, ACRBP, ACSBG1, ACSL1, ACSS3, ACVRL1, ADAM30, ADAM32, ADAM7, ADAMTS12, ADAMTS15, ADAMTS18, ADAMTS19, ADAMTS2, ADAMTS20, ADAMTS9, ADAMTSL1, ADAMTSL3, ADCY1, ADCY10, ADCY2, ADCY6, ADCY8, ADCYAP1R1, ADGB, ADGRA1, ADGRD2, ADGRF1, ADGRF5, ADGRG3, ADGRL2, ADGRL3, ADH1B, ADM, ADRA1A, ADRA2A, AGBL1, AGMO, AGXT, AHSP, AICDA, AIPL1, AK7, AKAP19, AKR1B10, AKR1D1, ALAS2, ALDH1L1, ALDH1L2, ALDOA, ALOX12, ALPK3, ALX4, AMER2, AMER3, AMPD1, AMPH, ANG, ANGPTL8, ANHX, ANK1, ANK2, ANKFN1, ANKRD2, ANKRD22, ANKRD30BL, ANKRD33B, ANKRD34B, ANKRD40CL, ANKRD45, ANKRD9, ANKS4B, ANLN, ANO2, ANO7, ANTXR1, ANXA13, ANXA3, ANXA8, AP1M2, APOA1, APOB, APOBEC3A, APOBEC3B, APOBEC3H, APOC1, APOE, APOF, AQP1, AQP10, AQP2, AQP6, AQP9, AR, ARFGEF3, ARG1, ARGFX, ARHGAP11B, ARHGAP18, ARHGAP23, ARHGAP28, ARHGAP42, ARHGAP6, ARHGEF12, ARMC3, ARMC9, ARNT2, ASAP2, ASB15, ASB18, ASB4, ASB5, ASF1B, ASGR2, ASIC4, ASMT, ASPG, ASPH, ASPM, ASS1, ASTN1, ASXL3, ATCAY, ATP10B, ATP13A5, ATP1A2, ATP2A1, ATP2B2, ATP6V0A4, ATP9A, AUNIP, AURKA, AURKB, AVP, AVPR1B, B3GALT1, B3GALT5, B4GALNT1, B4GALNT2, B4GALT2, B9D1, BARX1, BARX2, BCAN, BCAR1, BCL2L1, BCL2L14, BCO1, BEND2, BEND7, BEST2, BEST3, BEX1, BEX3, BFSP2, BHLHA15, BHLHE41, BHMT2, BIRC5, BMAL2, BMP10, BMP6, BMX, BNC1, BPGM, BPIFB4, BRCA1, BRDT, BRINP1, BRINP2, BRINP3, BSND, BTN1A1, BUB1, BUB1B, C10orf53, C10orf67, C10orf71, C10orf90, C11orf87, C12orf56, C17orf78, C19orf84, C1QA, C1QB, C1QC, C1QL1, C1QTNF1, C1QTNF9, C1orf116, C1orf141, C1orf167, C1orf198, C1orf94, C21orf58, C22orf42, C2orf66, C2orf72, C3orf70, C3orf80, C6, C6orf132, C7, C8orf74, C9orf50, CA1, CA12, CA14, CA7, CABLES1, CABP1, CABP5, CACNA1A, CACNA1B, CACNA1E, CACNA1G, CACNA1S, CACNG5, CACNG8, CADM2, CADPS2, CALD1, CALHM3, CALHM5, CALML6, CALN1, CAMK2A, CAMKV, CAMP, CAPN11, CAPN13, CAPN6, CATSPERD, CAV1, CAV2, CAVIN1, CAVIN2, CAVIN3, CAVIN4, CBLN2, CBS, CCDC148, CCDC150, CCDC158, CCDC187, CCDC190, CCDC27, CCDC3, CCDC33, CCDC63, CCDC73, CCDC80, CCDC85A, CCIN, CCL16, CCL23, CCL25, CCL7, CCM2L, CCN5, CCNA1, CCNA2, CCNB1, CCNB2, CCNE1, CCNE2, CCNO, CCR1, CCR3, CD109, CD163, CD163L1, CD177, CD300LG, CD34, CD38, CD5L, CD63, CDC20, CDC25A, CDC25C, CDC42BPA, CDC45, CDC6, CDCA2, CDCA3, CDCA5, CDCA7, CDCA8, CDH11, CDH12, CDH13, CDH15, CDH16, CDH18, CDH2, CDH22, CDH5, CDH6, CDH7, CDHR4, CDHR5, CDK1, CDK15, CDKN2A, CDKN2C, CDKN3, CDR2L, CDT1, CEACAM5, CEACAM6, CEACAM8, CEL, CENPA, CENPE, CENPF, CENPI, CENPM, CENPN, CENPU, CENPW, CEP55, CETP, CFAP107, CFAP161, CFAP221, CFAP251, CFAP47, CFAP52, CFAP54, CFAP58, CFAP65, CFAP69, CFAP74, CFAP97D1, CFTR, CGREF1, CH25H, CHAC2, CHAT, CHEK1, CHMP4C, CHPF, CHRD, CHRDL1, CHRDL2, CHRM2, CHRNA2, CHRNA4, CHRNA5, CHRNB2, CHRND, CHST3, CHST6, CHST8, CIBAR2, CIMAP1A, CIT, CKAP2L, CLC, CLCA1, CLDN10, CLDN11, CLDN14, CLDN18, CLDN5, CLEC18B, CLEC1B, CLEC2L, CLEC4M, CLGN, CLSPN, CLSTN2, CLU, CLVS1, CLVS2, CMA1, CMBL, CMKLR2, CMTM5, CNBD2, CNGA3, CNGB1, CNGB3, CNKSR1, CNKSR3, CNN1, CNTF, CNTN1, CNTN2, CNTN3, CNTN4, CNTN5, CNTN6, CNTNAP3, CNTNAP3B, CNTNAP5, COBL, COL10A1, COL11A1, COL14A1, COL17A1, COL1A2, COL20A1, COL22A1, COL23A1, COL24A1, COL27A1, COL28A1, COL2A1, COL3A1, COL4A1, COL4A5, COL4A6, COL6A3, COL6A5, COL6A6, COL7A1, COL8A1, COL9A1, COXFA4L2, CPA1, CPA3, CPA4, CPB1, CPE, CPLX2, CPNE4, CPNE5, CPS1, CPT1C, CPXM1, CPXM2, CRACD, CREB3L1, CREB3L3, CRHBP, CRISP3, CRISPLD1, CRTAC1, CRX, CRYBA4, CRYBB2, CRYGD, CRYM, CSMD2, CSMD3, CSPG4, CSRNP3, CSRP3, CTDSPL, CTNNAL1, CTSA, CTSD, CTSE, CTSG, CTTN, CTXND1, CWH43, CX3CL1, CXCL13, CXCL14, CXCL5, CXCL6, CXorf58, CYB5R2, CYLC2, CYP19A1, CYP26C1, CYP27C1, CYP2C19, CYP2C9, CYP2W1, CYP4A11, CYP4F2, CYP4F8, DAAM2, DAW1, DCAF12, DCC, DCLK1, DCSTAMP, DCX, DDC, DDX25, DEFA3, DEFA4, DEFB1, DEFB119, DENND2A, DENND5B, DEPDC1, DEPDC1B, DEPP1, DERL3, DGKI, DHCR24, DHFR, DHH, DHRS2, DIAPH3, DIO2, DIPK1B, DIPK2B, DIRAS2, DKK1, DKK4, DLGAP2, DLGAP5, DLL3, DMBT1, DMBX1, DMC1, DMRTA2, DNAH11, DNAH2, DNAH3, DNAH5, DNAH8, DNAH9, DNAJC12, DNAJC22, DNAJC5B, DNALI1, DNM1, DNMT3L, DOCK1, DOK5, DPEP1, DPF1, DPP10, DPP6, DPYS, DPYSL3, DPYSL5, DQX1, DRC7, DRICH1, DSC3, DSCAM, DSCC1, DSG2, DSG3, DTL, DUOX2, DUSP26, DYDC2, DYNC1I1, DYNC2I2, DYNLT5, DYSF, DYTN, DZIP1, E2F1, E2F2, E2F7, E2F8, EBF2, EBI3, ECM1, EDN1, EDNRB, EFCC1, EFS, EGF, EGFL7, EGFLAM, EGFR, EHD2, EHD3, ELANE, ELAVL4, ELL2, ELMOD1, ELN, ELOVL7, EMCN, EME1, EMID1, EMILIN1, EMP1, EMP2, EMX1, EN2, ENKUR, ENO4, ENPP6, ENTREP1, ENTREP2, EPAS1, EPB41L4B, EPB42, EPDR1, EPHA5, EPHA6, EPHA8, EPHB2, EPPIN, EPSTI1, ERBB4, ERCC6L, ERG, ERICH3, ERN2, ESAM, ESCO2, ESPL1, ESRRG, ESYT3, ETNPPL, ETV7, EXO1, EXOC3L2, EXOC3L4, EYA1, EYA2, EYA4, F13A1, F2, F2RL3, F3, FA2H, FABP1, FABP4, FABP5, FADS6, FAH, FAIM2, FAM110D, FAM111B, FAM124A, FAM135B, FAM149A, FAM151B, FAM163B, FAM170B, FAM186A, FAM20A, FAM20C, FAM47B, FAM47C, FAM81B, FANCI, FAP, FAT1, FAT3, FAXC, FAXDC2, FBLIM1, FBN1, FBN3, FBXL7, FBXO16, FBXO39, FBXO43, FBXO5, FBXW10, FCGR1A, FCGR3B, FCN3, FCRL4, FCRL5, FECH, FEN1, FER1L5, FER1L6, FFAR1, FFAR2, FGA, FGD5, FGF12, FGF13, FGF18, FGFR3, FHL2, FHOD3, FIGN, FKBP6, FLG, FLNC, FLRT2, FLT3, FMN1, FMN2, FN1, FNDC1, FOLR3, FOXB1, FOXC1, FOXF1, FOXI2, FOXM1, FOXN4, FOXP2, FRAS1, FREM1, FREM2, FRK, FRMD1, FRMD3, FRMPD2, FRMPD4, FST, FSTL1, FUT6, FUT9, FZD5, G6PC2, GABBR2, GABRA2, GABRA6, GABRD, GABRE, GABRG2, GABRG3, GABRP, GABRQ, GABRR1, GAD1, GAL3ST2, GALNT14, GALNT15, GALNT16, GALNT18, GALNT5, GALR1, GALR3, GARIN1A, GARIN1B, GARIN2, GAS2L1, GAS6, GATA1, GATA2, GCKR, GCNT3, GCOM1, GCSAML, GDF2, GDNF, GFAP, GFI1B, GFRA1, GFRA3, GGH, GHR, GHRHR, GINS1, GINS2, GIPC3, GJA4, GJB5, GJC1, GLDC, GLDN, GLI2, GLIS1, GLP1R, GLYATL1, GMNN, GMPR, GNAZ, GNG11, GNG4, GP1BA, GP2, GP6, GP9, GPC1, GPC5, GPC6, GPIHBP1, GPR137C, GPR139, GPR173, GPR179, GPR26, GPR27, GPR3, GPR78, GPRC5D, GPT2, GRB10, GRB14, GRB7, GREB1, GREM1, GREP1, GRIA1, GRIA2, GRIA4, GRID2, GRIK2, GRIK5, GRIN2A, GRIN2B, GRIN3B, GRM1, GRM4, GRM6, GRM7, GRM8, GRTP1, GSDMC, GSG1L, GSTM5, GSTT4, GTSE1, GUCY1A2, GUCY1B1, GULP1, GXYLT2, GYG2, GYPA, GYPB, H1-2, H1-3, H1-4, H1-5, H1-6, H2AC11, H2AC12, H2AC13, H2AC14, H2AC16, H2AC17, H2AC4, H2AC6, H2AC8, H2AJ, H2BC11, H2BC12, H2BC13, H2BC14, H2BC17, H2BC21, H2BC5, H2BC9, H3C10, H3C11, H3C12, H3C7, H3C8, H4C11, H4C12, H4C14, H4C2, H4C4, H4C6, H4C8, H4C9, HABP2, HAMP, HAND2, HAPLN1, HASPIN, HBA1, HBA2, HBB, HBD, HBG2, HBM, HBQ1, HCN1, HCN4, HECW1, HEMGN, HEPACAM2, HES2, HESX1, HGD, HGFAC, HHATL, HHIP, HHLA1, HIF3A, HJURP, HLX, HMCN1, HMCN2, HMGA2, HMGB3, HMMR, HMX2, HNF1B, HNF4A, HOGA1, HORMAD1, HOXB7, HPDL, HR, HROB, HSD3B1, HSD3B7, HSP90B1, HSPA4L, HSPB6, HTR1D, HTR1F, HTR2A, HTR3E, HTR4, HTRA1, HUNK, HYDIN, ID1, IFI27, IFI27L1, IFI44, IFI44L, IFI6, IFIT1B, IFITM10, IFITM3, IGF1, IGF2BP1, IGF2BP3, IGFALS, IGFBP2, IGFL2, IGFL4, IGFN1, IGL, IGLL1, IGLL5, IGSF21, IHO1, IL10, IL17REL, IL1R2, IL22, IL38, IL40, ILDR2, IMPG1, INA, INAVA, INHBB, INKA1, INPP5J, INSYN1, INTU, IP6K3, IQCF1, IQGAP3, IRX4, ISG15, ISLR2, ITGA1, ITGA2, ITGA2B, ITGA7, ITGA8, ITGA9, ITGB3, ITGB5, ITGB6, ITGB8, ITIH3, ITIH5, ITIH6, ITM2C, ITPRID1, IYD, IZUMO2, JAM3, JCAD, JCHAIN, JPH2, JPH3, JSRP1, KANK2, KANK4, KAZALD1, KAZN, KBTBD12, KCNA2, KCNB1, KCNC1, KCND1, KCND2, KCNE4, KCNG2, KCNG4, KCNH5, KCNIP1, KCNIP3, KCNJ1, KCNJ16, KCNJ4, KCNJ5, KCNJ6, KCNK3, KCNK9, KCNN3, KCNQ2, KCNQ3, KCNT2, KCNU1, KCP, KCTD14, KCTD16, KDELR3, KEL, KIAA1549, KIAA1549L, KIAA1755, KIF11, KIF14, KIF15, KIF18B, KIF1A, KIF20A, KIF23, KIF25, KIF2C, KIF3C, KIF4A, KIF4B, KIF6, KIFC1, KIR2DL4, KIRREL1, KLB, KLC3, KLF1, KLF14, KLF15, KLF18, KLF5, KLHDC7A, KLHDC8A, KLHL30, KLK11, KLK14, KNG1, KNL1, KREMEN1, KRT13, KRT14, KRT20, KRT38, KRT7, KRT8, KRT80, KY, LAMA1, LAMA3, LAMA4, LAMB4, LAMC1, LAMC2, LANCL3, LAPTM4B, LBX2, LCN15, LCN2, LEFTY2, LEP, LGALS1, LGALS3BP, LGALSL, LHFPL6, LHX9, LILRB4, LIMS1, LIN28A, LINGO1, LIPG, LIPH, LMO3, LMX1B, LOC102724971, LPA, LPAR4, LPIN3, LPO, LRAT, LRATD1, LRIG3, LRIT2, LRP2, LRP4, LRRC14B, LRRC15, LRRC2, LRRC3B, LRRC4C, LRRC55, LRRC71, LRRC74B, LRRTM1, LRRTM3, LRRTM4, LRTM2, LSMEM1, LTBP1, LTF, LURAP1L, LUZP2, LY6E, LY6G6C, LY6G6F, LYVE1, MAB21L3, MACC1, MAD2L1, MAFB, MAGEA11, MAGI1, MAGI2, MALRD1, MAMDC2, MANF, MAOA, MAOB, MAP1A, MAP1B, MAP3K7CL, MAPK10, MAPK12, MAPK15, MAS1, MASP1, MATN4, MCEMP1, MCHR2, MCM10, MCM2, MCM4, MCM6, MDGA2, MDH1B, MDK, MED12L, MEGF10, MEIOSIN, MEIS1, MEIS2, MEIS3, MELK, MEP1B, MESP1, MET, MFAP3L, MFSD2B, MGAM2, MGAT3, MGAT4C, MGLL, MGST1, MIPOL1, MISP, MIXL1, MKI67, MLIP, MLNR, MLPH, MLXIPL, MMD, MMD2, MMP1, MMP16, MMP2, MMP8, MMRN1, MND1, MOBP, MOGAT2, MOXD1, MPDZ, MPIG6B, MPL, MPO, MPP1, MPP4, MRAP2, MRGPRX1, MRLN, MROH2A, MROH2B, MS4A3, MS4A4A, MSRB3, MT1E, MT1G, MT1H, MT2A, MTFR2, MTSS2, MTURN, MUC16, MUC17, MUC19, MUC2, MUC21, MUC22, MUC3A, MUC4, MUC5AC, MUC5B, MUC6, MUCL3, MX1, MXRA5, MYBL2, MYBPC1, MYBPHL, MYCN, MYCT1, MYDGF, MYH1, MYH13, MYH14, MYH15, MYH2, MYH4, MYH6, MYH7, MYH8, MYL4, MYL6B, MYL9, MYLK, MYLK2, MYLK3, MYO5B, MYOCD, MYOM2, MYOM3, MYPN, MYT1, MYT1L, MYZAP, MZB1, NAB2, NALCN, NALF2, NANOG, NCAM2, NCAN, NCAPG, NCAPH, NCCRP1, NDC80, NDST3, NEIL3, NEK2, NELL1, NES, NEU4, NEURL1B, NEXN, NFASC, NFIB, NGEF, NKAIN1, NKAIN2, NKX2-1, NKX2-5, NLGN1, NLRP5, NLRP8, NME1, NMNAT2, NMUR2, NNMT, NOL4, NOS1, NOSTRIN, NOTCH3, NOVA1, NOVA2, NOX4, NOX5, NPAP1, NPAS3, NPC1L1, NPHS1, NPNT, NPR1, NPR3, NPW, NPY2R, NR2E3, NR5A2, NRAP, NRG3, NRG4, NRGN, NRN1, NRXN1, NRXN3, NT5DC2, NT5M, NTMT2, NTRK2, NTRK3, NTSR1, NUF2, NUPR1, NWD1, NWD2, NXPH1, NYAP2, OASL, OCLN, ODF1, OGDHL, OIP5, OIT3, OLAH, OLFM3, OLFM4, OLFML2A, ONECUT1, ONECUT3, OPALIN, OPCML, OPN5, OPRD1, OPRK1, OPRM1, OR10A2, OR10A3, OR10A6, OR10D3, OR10H1, OR10H5, OR10K2, OR10P1, OR1A1, OR1I1, OR1M1, OR2AE1, OR2AG1, OR2AT4, OR2B6, OR2D3, OR2H1, OR2L2, OR2M3, OR2M4, OR2T33, OR2T6, OR2T8, OR2V2, OR2W3, OR4C6, OR4D9, OR4K1, OR4K17, OR4K2, OR4Q3, OR51L1, OR51M1, OR52A1, OR52P1, OR52W1, OR56A1, OR5A2, OR5AS1, OR5AU1, OR5H14, OR5M10, OR6B1, OR6K3, OR7A17, OR7A5, OR7D4, OR8A1, OR8D1, OR8S1, ORC1, ORC6, OSBP2, OSBPL6, OSMR, OTOF, OTOG, OTOGL, OTP, OVCH2, OXCT2, OXTR, P2RX3, PABPN1L, PADI1, PADI3, PAGE2B, PALMD, PAMR1, PAPPA2, PAQR9, PARD3, PARM1, PARPBP, PATE2, PAX1, PAX3, PAX4, PAX6, PAX7, PBK, PBX1, PCARE, PCDH10, PCDH17, PCDH19, PCDH7, PCDH8, PCDHA10, PCDHA4, PCDHA9, PCDHAC1, PCDHB1, PCLAF, PCLO, PCOLCE2, PCP4L1, PCSK2, PCSK6, PCSK9, PCYT1B, PDE10A, PDE1C, PDE2A, PDE3A, PDE5A, PDE6A, PDE6H, PDGFA, PDGFRL, PDIA4, PDIA5, PDILT, PDZRN4, PEAR1, PF4, PF4V1, PGAP4, PGLYRP1, PGLYRP4, PGR, PGRMC1, PHF21B, PHF24, PHGDH, PHKA1, PHLDA3, PHYHD1, PI3, PIERCE2, PIEZO2, PIF1, PIMREG, PIR, PITX1, PKD1L2, PKHD1, PKHD1L1, PKLR, PKMYT1, PKP1, PLA2G2C, PLA2G2D, PLA2G2F, PLA2G3, PLA2G4D, PLA2G4F, PLA2G5, PLA2R1, PLAAT1, PLAAT2, PLAC8, PLBD1, PLCB4, PLCH1, PLEK2, PLEKHH3, PLEKHS1, PLG, PLIN4, PLK1, PLK4, PLOD2, PLPP4, PLS3, PLXNB3, PNCK, PNLIPRP1, PNMT, POC1A, POGLUT2, POLE2, POLN, POLQ, POPDC1, POSTN, POU2AF1, POU2AF3, POU4F1, POU6F2, PPARG, PPBP, PPFIA2, PPP1R14A, PPP1R1A, PPP1R3A, PPP3R2, PRDM14, PRDM6, PRDM7, PRDM9, PRDX4, PRELID3A, PRELP, PREX2, PRKAR2B, PRKD1, PRKG1, PRLHR, PROM1, PROS1, PROX1, PRR15, PRR23A, PRR27, PRR35, PRRG3, PRSS27, PRSS55, PRTFDC1, PRTN3, PSAPL1, PSAT1, PSG1, PSG11, PSG4, PSG6, PSG7, PSG8, PTCHD1, PTCHD4, PTCRA, PTGER1, PTGER3, PTGES3L, PTGFR, PTGIS, PTGR1, PTGS1, PTPN3, PTPRF, PTPRH, PTPRN, PTPRQ, PTPRT, PTPRZ1, PTTG1, PYCR1, PYGO1, R3HDML, RAB13, RAB27B, RAB3B, RAB3C, RAB3IL1, RAD51, RAD51AP1, RAD54L, RADIL, RAET1G, RAMACL, RAP1GAP, RAPGEF5, RASSF10, RASSF8, RBP3, RBP4, RBPMS2, RCVRN, RD3L, RDH12, RDH8, RDM1, RECQL4, REEP1, REG1B, RELN, REN, RETN, RFX6, RFX8, RGL3, RGMA, RGN, RGR, RGS20, RGS22, RGS4, RGS6, RHAG, RHBDF1, RHBDL3, RHBG, RHCE, RHD, RHEX, RHOBTB1, RIMS1, RIMS2, RIPOR3, RMI2, RNASE1, RNASE2, RNASE3, RNF152, RNF17, RNF182, RNF208, RNF224, ROBO2, ROBO4, ROS1, RP1, RPEL1, RRM2, RSAD2, RSPH1, RSPH14, RSPO1, RTL9, RUMY1, RUMY2, RUMY3, RUMY4, RUNDC3A, RUNX1T1, RXFP3, RYR2, S100A12, S100A2, S100A8, S100A9, SACK1A, SAG, SAGE1, SAMD14, SAMD5, SAP30, SAPCD2, SAXO5, SCAMP5, SCARA3, SCD, SCG5, SCIN, SCN10A, SCN1A, SCN1B, SCN2A, SCN3B, SCN7A, SCNN1B, SCRT1, SCTR, SCUBE1, SCUBE2, SDC1, SDC2, SDF2L1, SEC11C, SEC14L3, SEC14L4, SEC14L5, SEL1L2, SELENBP1, SELENOP, SELP, SEMA3B, SEMA3E, SEMA3F, SEMA6D, SERPINA10, SERPINB13, SERPINE1, SERPING1, SERTAD4, SFRP2, SFRP4, SFTPA2, SGIP1, SGO1, SH2D5, SH2D7, SH3BGRL2, SH3GL3, SH3PXD2B, SH3RF2, SH3TC2, SHANK2, SHANK3, SHBG, SHC3, SHCBP1, SHE, SHH, SHISA3, SHISA6, SHISA7, SHISA9, SHOX, SHROOM2, SHROOM3, SI, SIAE, SIGLEC1, SIGLEC11, SIM2, SIX2, SKA1, SKA3, SLC10A6, SLC12A5, SLC12A8, SLC13A2, SLC14A2, SLC16A14, SLC16A8, SLC17A4, SLC17A7, SLC17A8, SLC19A3, SLC1A2, SLC1A3, SLC1A6, SLC22A10, SLC22A16, SLC22A2, SLC22A3, SLC22A6, SLC22A8, SLC22A9, SLC24A2, SLC24A3, SLC25A37, SLC25A39, SLC25A48, SLC26A8, SLC26A9, SLC27A2, SLC2A4, SLC2A5, SLC30A10, SLC30A2, SLC30A3, SLC30A8, SLC32A1, SLC34A2, SLC35D3, SLC35F1, SLC35F4, SLC36A2, SLC36A3, SLC38A3, SLC38A5, SLC39A5, SLC45A2, SLC4A1, SLC4A11, SLC5A1, SLC5A12, SLC5A7, SLC5A8, SLC6A1, SLC6A11, SLC6A15, SLC6A17, SLC6A19, SLC6A20, SLC6A4, SLC6A5, SLC6A8, SLC6A9, SLC7A11, SLC7A14, SLC7A2, SLC8A2, SLC8A3, SLC9A4, SLC9C2, SLCO1A2, SLCO2A1, SLCO2B1, SLCO4A1, SLCO5A1, SLFN14, SLIT2, SLITRK2, SLPI, SMCO2, SMIM1, SMIM10, SMIM23, SMIM24, SMIM43, SMIM5, SMOC1, SMOX, SMPDL3B, SMTN, SNCA, SNTG1, SNTN, SNX31, SNX7, SOX11, SOX21, SPAG5, SPAG6, SPARC, SPATA17, SPATA3, SPATA31C2, SPATA31F1, SPATS2, SPATS2L, SPC24, SPC25, SPDEF, SPDYC, SPHK1, SPHKAP, SPIC, SPINK5, SPMIP3, SPMIP5, SPOCD1, SPP1, SPRY2, SPSB4, SPTA1, SPTB, SPX, SRCIN1, SRGAP1, SRL, SRPX2, SRRM3, SRRM4, SSC4D, SSTR2, SSUH2, ST6GAL2, ST6GALNAC5, ST8SIA3, ST8SIA5, STAB1, STAB2, STAC, STC2, STEAP2, STIL, STK32A, STMN1, STMN2, STON2, STOX2, STRA6, STRADB, STRIP2, STUM, STXBP5L, STXBP6, SUCNR1, SULF1, SULT1C2, SULT1C4, SUN5, SV2C, SVEP1, SVOP, SYN2, SYNC, SYT12, SYT13, SYT16, SYT7, SYTL4, TACC2, TAF7L, TAFA5, TAL1, TANC1, TARM1, TBATA, TBX18, TBX3, TBX4, TBX5, TCEAL9, TCF23, TCN1, TCN2, TDRD15, TDRD5, TDRP, TEAD1, TEDC2, TENM2, TENM3, TERT, TEX13C, TEX15, TEX29, TEX51, TEX9, TF, TFPI, TGFB1I1, TGM2, TGM6, TGM7, TH, THBS2, THPO, THRSP, THSD4, THSD7A, THSD7B, TICRR, TIMP3, TIMP4, TINCR, TIPE3, TJP1, TK1, TLCD3B, TLCD4, TLL1, TLL2, TLN2, TLX2, TM4SF18, TMC1, TMC5, TMC7, TMCC2, TMEM108, TMEM119, TMEM130, TMEM132D, TMEM145, TMEM158, TMEM163, TMEM17, TMEM179, TMEM198, TMEM200C, TMEM213, TMEM233, TMEM255B, TMEM40, TMEM45A, TMEM54, TMEM72, TMEM74, TMEM92, TMEM98, TMOD1, TMPRSS11B, TMPRSS11F, TMPRSS2, TMPRSS4, TMPRSS9, TMSB15A, TMT1B, TNFRSF12A, TNFRSF13B, TNFRSF17, TNFSF4, TNNC2, TNNI1, TNNI3, TNNT1, TNNT2, TNR, TNS1, TOM1L1, TOP2A, TOX2, TP53I3, TP73, TPH2, TPST1, TPX2, TRAPPC3L, TRDN, TREML1, TRHDE, TRIM10, TRIM29, TRIM55, TRIM58, TRIM67, TRIM7, TRIM75, TRIML2, TRIP13, TRMT9B, TROAP, TRPA1, TRPC4, TRPC6, TRPC7, TRPM1, TRPM3, TRPM6, TRPM8, TRPV5, TSC22D1, TSHR, TSPAN11, TSPAN12, TSPAN9, TSPO2, TTC7B, TTC9B, TTK, TTLL6, TTLL7, TTLL8, TUBA1C, TUBA8, TUBB1, TUBB8B, TULP1, TXNDC5, TYMS, TYRO3, UBE2C, UBE2QL1, UBE2T, UBQLN3, UCHL1, UGT3A2, UHRF1, UMODL1, UNC13A, UNC13C, UNC5D, UNC79, UNC80, UNC93A, UPK1A, UROC1, USH1G, USH2A, USP17L7, USP18, USP29, UTS2R, VEGFC, VEPH1, VGLL3, VIL1, VNN1, VSIG10L, VSIG2, VSIG4, VSTM5, VSX1, VSX2, VWA1, VWA5B1, VWC2, VWCE, VWF, WASF1, WASF3, WDR62, WDR72, WDR87, WFDC1, WNK2, WNT11, WNT3A, WNT5A, WNT7B, WNT9A, WSCD1, WSCD2, WT1, WTIP, XAF1, XDH, XIRP1, XIRP2, XK, XKR4, XKR5, XRCC2, YIPF7, YOD1, ZAR1L, ZBBX, ZBTB32, ZBTB8B, ZC3H11D, ZC3HAV1L, ZFHX2, ZFHX4, ZFPM2, ZIC1, ZNF215, ZNF385B, ZNF385D, ZNF423, ZNF462, ZNF488, ZNF521, ZNF536, ZNF676, ZNF704, ZNF716, ZNF99, ZP2, ZSCAN1, ZSCAN4, ZSWIM2, ZWINT

Column: JMV-95-0-s001.xlsx-Table_S2-Unnamed_5
Caption: from patients with COVID‐19, published between December 2019 and January 2021 (Supporting Information: Table **Si**)  Supporting information  Click here for additional data file
Genes (172): ADAMTS10, ADAMTS5, ADGRD1, ADGRE3, ADORA1, ALDH1A1, AMIGO1, ANGPTL5, ARL4D, ARL5B, ATF3, B3GNT3, BBS10, BEGAIN, BIRC7, BMP4, BTG2, C20orf202, CACHD1, CACNA2D3, CASS4, CCDC184, CCL20, CCL4, CCRL2, CD200R1, CD207, CD209, CD248, CD83, COL18A1, COL5A3, COLGALT2, CREM, CRIP2, CROCC2, CTH, CXCR4, CYSLTR2, DCHS1, DCLK2, DGKK, DSC1, DUSP4, EDAR, EIF2S3B, ELOVL4, EPPK1, ERRFI1, FASLG, FBXO30, FEM1C, FGF9, FILIP1L, FOSB, FOXJ1, GAL3ST4, GIMAP8, GJB2, GPM6A, GPR132, GPR174, GPR18, GPR20, GRAP, HCAR2, HCAR3, HES1, HKDC1, HLA-DQA2, HLA-DQB2, HSPA12B, HSPA1A, HSPA1B, HTR6, ID3, IL18RAP, IL1A, IL1B, IL23A, IL23R, IRF6, KBTBD8, KCNA5, KL, KLRC4, KLRK1, KNDC1, LEKR1, LRRN3, LYPD3, MBLAC2, MLF1, MPZL3, MXRA8, NFE2L2, NHS, NOG, NR4A2, NR4A3, NRARP, NRCAM, OLFM1, OLR1, OR2B11, OSM, PARS2, PHEX, PILRB, PLA2G7, PLK2, PMP22, PPFIA4, PPP1R17, PRRT1, PRSS21, PRSS35, PTGDR2, PTGER4, PTX3, RBKS, RIPK4, RND1, RORC, RTN1, SEMA4C, SEZ6L, SLC16A10, SLC18A1, SLC19A2, SLC35F3, SLC47A1, SLC4A10, SLC4A5, SMIM10L2A, SORCS3, SPDYA, SRSF12, TAGAP, TDRD6, TGFBR1, TGIF1, THAP10, TIFAB, TMEM272, TMEM52B, TNF, TNFAIP3, TNFAIP6, TRPC1, WDR5B, XCL1, ZBTB10, ZBTB21, ZNF10, ZNF14, ZNF165, ZNF239, ZNF284, ZNF304, ZNF331, ZNF419, ZNF540, ZNF543, ZNF547, ZNF563, ZNF571, ZNF572, ZNF597, ZNF600, ZNF607, ZNF835

Column: JMV-95-0-s001.xlsx-Table_S2-Unnamed_7
Caption: from patients with COVID‐19, published between December 2019 and January 2021 (Supporting Information: Table **Si**)  Supporting information  Click here for additional data file
Genes (872): ABCA1, ABCA6, ABCA9, ABCB5, ABCC9, ABCD1, ABCG8, ABHD1, ABLIM3, ACE2, ACO1, ACOD1, ACP3, ACSL1, ACSL4, ACSM2A, ACSM2B, ADAM32, ADAMDEC1, ADAMTSL4, ADAP2, ADAT2, ADCY7, ADD2, ADGRE1, ADGRE2, ADGRE3, ADGRG3, ADIPOQ, ADORA3, ADRB3, AFG2A, AIM2, ALDH1A2, ALG11, ALOX5AP, ALPK2, ANKRD22, ANKRD55, ANTXR2, ANXA13, AOAH, APOA2, APOBEC3A, APOBEC3B, APOBR, APOL1, APOL2, APOL3, APOL4, APOL6, AQP9, ARHGAP11A, ARHGAP20, ARHGAP30, ARL10, ARSB, ASAH2B, ASAP1, ASPRV1, ASZ1, ATP6V1B2, AURKA, B3GAT1, BACH1, BATF2, BCL2L14, BCL2L15, BEAN1, BEGAIN, BEST1, BEST3, BLOC1S3, BRCA2, BRIP1, BTBD19, BTN3A1, BTN3A3, BUB1, C13orf46, C1QA, C1QB, C1QC, C1QTNF1, C1QTNF6, C1QTNF7, C1orf162, C3AR1, C3orf70, C5AR2, CA2, CA5A, CABP1, CACNA1E, CACNG8, CALB1, CALHM5, CARD16, CARD6, CASP1, CASP10, CASP4, CASP5, CASS4, CC2D2B, CCDC13, CCDC141, CCDC169, CCL2, CCL22, CCL3, CCL4, CCL8, CCN4, CCN5, CCND2, CCR1, CCR2, CCR3, CCR5, CCRL2, CCSER1, CD101, CD163, CD209, CD226, CD274, CD300E, CD300LF, CD40LG, CD53, CD68, CD69, CD80, CD84, CD86, CD93, CD96, CDC20B, CDC6, CDH6, CDH7, CDH8, CDK15, CEACAM1, CEACAM3, CFAP97D1, CGAS, CHRDL1, CHRNA7, CLDN11, CLEC12A, CLEC1A, CLEC2B, CLEC4A, CLEC4E, CLEC5A, CLEC7A, CLIC2, CLN3, CLSPN, CMKLR1, CMPK2, CMYA5, COL14A1, COLEC12, COMP, CPA4, CPED1, CPM, CR1, CR1L, CREB5, CRISPLD2, CRX, CSF1, CSF2RA, CSF2RB, CSF3R, CSGALNACT1, CSGALNACT2, CSMD2, CTCFL, CX3CR1, CXCL10, CXCL11, CXCL12, CXCL13, CXCL9, CXCR1, CXCR2, CYBB, CYP19A1, CYP2C9, CYP4F8, CYRIB, CYSLTR2, DAB2, DACT3, DCC, DCUN1D3, DDIAS, DDX60, DDX60L, DENND5A, DGKA, DGKG, DHRS2, DIAPH3, DIPK2B, DISP2, DLGAP3, DOCK2, DOCK4, DOCK5, DOK6, DPP4, DPPA4, DSG3, DTX3L, DUOXA2, DUSP5, DUX4, DYSF, EGR2, EIF2AK2, ELF1, ELMO1, ELMOD1, ELOVL7, EMILIN2, ENTPD1, EPB41L2, EPB41L3, EPSTI1, ERC2, ETV5, EVI2A, EVI2B, F13A1, F5, FAM110D, FAM135B, FAM163A, FAM180B, FAM78B, FAP, FASLG, FBLN1, FBXO39, FCAR, FCER1G, FCGR1A, FCGR2A, FCGR2C, FCGR3A, FCGR3B, FERMT3, FFAR2, FGF13, FIGN, FLI1, FLT1, FNIP2, FOXD4L5, FPR2, FPR3, FRMD3, FRMPD3, FSIP2, FUT9, FYB1, GAB3, GABRA2, GABRA4, GABRE, GADL1, GAL3ST4, GALR1, GAPT, GAS2L3, GASK1B, GBP1, GBP2, GBP4, GBP5, GDF6, GFI1B, GIMAP2, GIMAP4, GIMAP6, GIMAP7, GIMAP8, GJC1, GLI1, GLRA3, GLT1D1, GNLY, GOLGA6L22, GPR141, GPR171, GPR82, GPR84, GPR85, GPRIN3, GREB1, GREM1, GRIA4, GRIN2A, GRIP2, GSG1L, GSTO2, GZMA, GZMB, H4C8, HAL, HAMP, HAVCR2, HCAR3, HDX, HELB, HELZ2, HERC3, HERC5, HERC6, HHIP, HHLA1, HIP1, HLX, HMGA2, HOXB13, HRH2, HS3ST3B1, HSD17B2, HSH2D, HTN3, IDO1, IDO2, IFI16, IFI44, IFI44L, IFI6, IFIH1, IFIT1, IFIT2, IFIT3, IFIT5, IFITM1, IFITM2, IFITM3, IGF1, IGF2BP1, IGFBPL1, IGFL4, IGLON5, IGSF6, IL10, IL10RA, IL17RD, IL18RAP, IL1B, IL1RAP, IL1RN, IL2RA, IL2RG, IL33R, IL7R, INHBA, IPCEF1, IRF7, IRF8, ISG15, ITGA1, ITGA11, ITGA5, ITGAM, ITGAX, ITK, IVNS1ABP, JAK3, JAKMIP2, KANTR, KCNJ15, KCNK10, KCNK3, KCNMA1, KCNN1, KCNS1, KCNV1, KHDC1, KIAA1614, KIF14, KIF15, KIF18B, KLHL33, KLRD1, KLRK1, KRT24, KRT39, KY, KYNU, LAG3, LAIR1, LAMA1, LAMP3, LAP3, LASP1NB, LAT2, LCP2, LGALS9, LGMN, LHFPL2, LHFPL5, LHFPL6, LILRA1, LILRA3, LILRA4, LILRA5, LILRA6, LILRB1, LILRB2, LILRB4, LILRB5, LIN7A, LIPG, LIPN, LMNB1, LOXL3, LPAR6, LPO, LRCH4, LRFN1, LRRK1, LRRK2, LRRN2, LRRTM4, LSM11, LY96, MAB21L3, MAFB, MANSC1, MARCHF1, MARCHF3, MAS1, MATN1, MBD5, MC2R, MCEMP1, MCTP1, MCTP2, MEFV, MEIOC, MGAT4C, MICA, MICB, MILR1, MKI67, MLKL, MME, MMP12, MMP13, MMP25, MMS22L, MNDA, MPEG1, MPIG6B, MPP1, MRC1, MS4A14, MS4A2, MS4A4A, MS4A6A, MS4A7, MSR1, MT-ND6, MTAP, MTO1, MUC13, MUC19, MUC3A, MUC6, MX1, MX2, MXD1, MYH11, MYO1G, MYO3B, MYO7B, MYOM3, MYT1L, N4BP1, NABP1, NAIP, NALF1, NAMPT, NANOG, NAV3, NCAPH, NDEL1, NECAP1, NEDD4, NEGR1, NEIL3, NEXN, NFAM1, NHSL2, NKG7, NLRC4, NLRP3, NMI, NOS1, NPB, NPL, NPTX1, NR1I3, NR4A3, NR5A2, NREP, NRP1, NT5C3A, NT5DC3, NTRK3, NUB1, NUP210L, NUP98, NXNL2, OAS1, OAS2, OAS3, OASL, OLFML3, OLR1, ONECUT1, ONECUT3, OPRD1, OPRM1, OR11A1, OR52A1, OR52I1, ORC1, OSR1, OTOF, OTULINL, P2RX7, P2RY13, P2RY6, P3H2, PADI2, PAG1, PARP12, PARP14, PARP9, PATE4, PATL1, PBX1, PCDH11X, PCDH15, PCNX1, PCSK1N, PCSK5, PDCD1LG2, PDE11A, PDE1B, PDE3A, PDE3B, PDE4B, PECAM1, PGBD2, PIK3R5, PIK3R6, PILRA, PKNOX2, PLA2G7, PLAUR, PLCL1, PLCXD3, PLEK, PLEKHA3, PLEKHG2, PLIN2, PLK4, PLSCR1, PLXDC2, PLXNC1, PLXND1, PML, PMP22, PNPT1, POFUT3, POPDC1, POTEC, POTEI, POU2F3, PPARG, PPIAL4G, PPP1R1C, PPP1R3B, PPP2R2C, PRAM1, PRCP, PRDM5, PRDM7, PRELP, PRF1, PRKCQ, PRLR, PROSER1, PROX1, PRR11, PRRG3, PSTPIP2, PTCHD1, PTGS1, PTGS2, PTPN22, PTPRB, PTPRC, PTPRE, PTPRO, RAB17, RAB39A, RAP2C, RASGRP3, RASSF2, RASSF4, RD3, RDH16, RELT, RENBP, RGMA, RGR, RGS1, RGS18, RGS2, RGS7BP, RIGI, RIMS2, RNF122, RNF175, RNF213, RNF24, ROBO2, RORB, RPAP2, RPH3A, RPL3L, RSAD2, RTKN2, RTP4, RUBCNL, RUFY4, S100A12, SACK1A, SAG, SAMD3, SAMD9, SAMD9L, SAMSN1, SBK1, SCART1, SCGB3A2, SCHIP1, SCML4, SCRG1, SDS, SELL, SELPLG, SEMA6B, SEMA6D, SEPTIN14, SEPTIN4, SERPINA1, SERPINB9, SERPING1, SFMBT2, SH2D1A, SH2D1B, SH2D3C, SHANK1, SHISA9, SHOX, SIGLEC1, SIGLEC14, SIGLEC5, SIGLEC8, SIGLEC9, SIM1, SIRPB1, SKA1, SLA, SLAMF7, SLAMF8, SLC11A1, SLC12A1, SLC14A2, SLC15A4, SLC16A4, SLC17A7, SLC1A2, SLC1A3, SLC22A25, SLC24A2, SLC24A4, SLC25A28, SLC25A37, SLC25A44, SLC26A8, SLC2A3, SLC2A5, SLC30A3, SLC36A1, SLC36A2, SLC37A2, SLC43A3, SLC47A1, SLC4A10, SLC7A11, SLC7A14, SLC7A5, SLC7A7, SLC8A1, SLCO2B1, SLCO3A1, SLFN12, SLFN12L, SLFN5, SLITRK2, SMCHD1, SMTNL1, SNX10, SNX20, SP100, SP110, SP140, SPDYE2, SPI1, SPP1, SPRY3, SRGN, SRRM4, SRSF12, SSTR2, ST18, ST3GAL2, STARD3NL, STARD8, STAT1, STAT2, STAT4, STON1, STRIP2, SUCNR1, SYCP1, SYNPO2L, SYT2, TAC4, TAFA2, TAGAP, TAP2, TASL, TBXAS1, TCAF2, TCF21, TCHH, TECRL, TF, TFAP4, TFEC, TG, TGFBI, THEMIS, TIAM2, TICAM2, TIFAB, TIMP2, TLR1, TLR2, TLR3, TLR4, TLR7, TLR8, TMC2, TMCC3, TMEM106A, TMEM140, TMEM185B, TMEM236, TMEM255A, TMEM273, TMEM52B, TMSB15B, TNFAIP6, TNFRSF1B, TNFRSF9, TNFSF10, TNFSF13B, TNFSF14, TNFSF15, TNIP3, TNR, TOR1B, TPH2, TPK1, TRAFD1, TRANK1, TRAPPC3L, TREM1, TREML2, TREML4, TRHDE, TRIM21, TRIM22, TRIM25, TRIM38, TRIM5, TRIM6, TRIM69, TRIM72, TRPM6, TSPAN5, TUNAR, UBE2L6, UBXN2B, UNC13A, UNC13D, UPB1, USP15, USP18, USP32, UTS2B, VPS36, VSIG4, VSTM4, WARS1, WFDC1, WNT7A, WTIP, XAF1, XRCC2, XRN1, ZBP1, ZBTB8B, ZC3H11D, ZCCHC2, ZDHHC15, ZEB1, ZEB2, ZFP37, ZFPM2, ZIC3, ZNF200, ZNF222, ZNF233, ZNF267, ZNF283, ZNF285, ZNF345, ZNF354B, ZNF366, ZNF385D, ZNF414, ZNF429, ZNF438, ZNF442, ZNF471, ZNF583, ZNF618, ZNF619, ZNF684, ZNF695, ZNF774, ZNFX1
